Paper: PMC11067068
Source: Rummagene, which extracts columns of genes from supplementary tables. Genes are given as human symbols even where the study used another organism, and not in the table's order.

Column: v319.xml-Table_3-SULT
Genes (5): SULT1A1 SULT1A3 SULT1B1 SULT1E1 SULT2A1
